Paper: PMC6320678
Gene lists read by software from the paper's tables and supplementary files (Rummagene). Names were converted to human gene symbols, whatever the organism studied; row order is not kept.

Column: evy251_supp.xlsx-Sheet1-Unnamed_2
Caption: signal motifs and subcellular location predictions with Wolf PSORTII, Ppero, TargetP, topcons, and Predotar (**supplementary table 1**)  Click here for additional data file
Genes (44): ABCD3 ACAA1 ACOX1 ADK AGXT CAT DECR2 DHRS4 ECH1 EXO1 GAPDH GCDH GK GNPAT GSTK1 HAAO HCCS HMGCL HPR HSD17B4 IDH1 MDH2 MPV17 NUDT12 PAOX PCK2 PECR PEX1 PEX10 PEX12 PEX14 PEX2 PEX5 PEX7 PIK3C2A PRDX1 PTGR3 PXMP2 SLC25A17 SLC25A33 SOD2 TAPBP TPI1 XDH

Column: evy251.nxml--Abbr
Caption: peroxisome-associated proteins than Plasmodium, and nearly the same complement of genes encoded by Toxoplasma (**table 2**)  Peroxiomal Genes Identified in Nephromyces and Cardiosporidium and Their Functional CategoryICLMLSCSACOMDHPex1Pex2Pex3Pex4Pex5Pex6Pex7Pex10Pex11Pex12Pex13Pex14Pex15Pex16Pex19Pex22Pex26PMP22PMP27PMP34PMP70MPV17Abbr.HPCL2PHYHAMACRACOXDBPSCPXPBEACAA1PDCRECHABCDACSLVLACSPTENUDT19AGTDAOIDHPAOXPIPOXHMGCLHAOCATSODINOSPRDX1PRDX5GSTK1DHAPATAGPSFARXDHUODHRS4MVKPMVK
Genes (36): ABCD3 ACAA1 ACOX1 AGPS AGT AMACR CAT CS DAO DBP DECR2 DHRS4 EHHADH GNPAT GSTK1 HAAO HACL1 HCCS HMGCL KLK15 MDH2 MPV17 MVK NUDT19 PAOX PHYH PIPOX PMP22 PMVK PRDX1 PRDX5 SCP2 SLC25A17 SLC27A2 SOD1 XDH
